Paper: PMC4718103
Gene lists read by software from the paper's tables and supplementary files (Rummagene). Names were converted to human gene symbols, whatever the organism studied; row order is not kept.

Column: JDI-7-032.nxml--Gene
Caption: a GeneAmp polymerase chain reaction (PCR) system (Eppendorf, Hamburg, Germany); reverse transcription PCR for Tph**1**  Primers used for reverse transcription polymerase chain reactionGAPDHTph1AADC5‐HT2AR5‐HT2BRPEPCK‐1ATGLGLUT2GPAT1
Genes (5): GAPDH, GPAM, SLC2A2, DDC, PNPLA2
